Paper: PMC11479489
Source: Rummagene, which extracts columns of genes from supplementary tables. Genes are given as human symbols even where the study used another organism, and not in the table's order.

Column: medi-103-e39789-s001.xlsx-Table_S1-Unnamed_2; medi-103-e39789-s001.xlsx-Table_S3-Unnamed_1; medi-103-e39789-s001.xlsx-Table_S6-Unnamed_1
Genes (76): CSF1 CCL2 IL18 TNFSF11 CXCL11 AXIN1 TSLP IL2RB CXCL6 CASP8 CCL7 CCL8 IL5 CCL19 FLT3LG CDCP1 LIFR IL13 STAMBP TNFSF14 SLAMF1 IL2 S100A12 CD5 FGF5 CX3CL1 CXCL1 CD40LG MMP10 CCL28 TNF TNFSF10 SIRT2 FGF23 IL10RA CXCL10 CD274 CCL4 LIF ADA IL20RA TNFSF12 IL10 CD244 CD6 IL15RA CCL13 TNFRSF9 FGF19 FGF21 OSM IL7 HGF IL6 IL12B CXCL5 SULT1A1 IL10RB ARTN TNFRSF11B CCL25 GDNF CST5 IL18R1 CCL23 IL17C CXCL9 CCL20 IL4 CCL11 IL22RA1 NTF3 NRTN DNER IL17A KITLG
